Paper: PMC6480911
Source: Rummagene, which extracts columns of genes from supplementary tables. Genes are given as human symbols even where the study used another organism, and not in the table's order.

Column: 12864_2019_5654_MOESM3_ESM.xlsx-Feature-ATF3_2
Caption: \usepackage{amsmath} \usepackage{wasysym} \usepackage{amsfonts} \usepackage{amssymb} \usepackage{amsbsy} \usepackage{mathrsfs} \usepackage{upgreek} \setlength{\oddsidemargin}{-69pt} \begin{document}$\mathcal {D}$\end{document}D are shown in Fig. **3**  The composition of features. (XLSX 14.2 kb)
Genes (148): BHLHE40, BATF, RAD21, E2F1, POLR3A, MAX, ELF1, PPARGC1A, SIRT6, GLYAT, EP300, BCL3, GTF2F1, CHD2, HDAC2, MAFF, ZNF263, NFYA, SIN3A, SUPT20H, EGR1, AGT, GGCT, ZBTB7A, SMARCB1, CTCFL, GC, STAT2, NANOG, JUN, TSHZ1, STAT1, AGA, BCL11A, XRCC4, ESRRA, SREBF2, USF1, GATA2, NR2C2, BDP1, SETDB1, NRF1, ELK4, FLVCR2, CTSG, KAT2A, QPCT, PAX5, TRIM28, TCF7L2, SIX5, IRF4, FOS, FOSL2, NR3C1, CTCF, TBXT, BRCA1, ITGA2B, HMGN3, NELFE, WRNIP1, NFE2, ZNF274, TCF12, MAFK, UGT8, GLS, ATF3, THAP1, GCG, IRF1, E2F4, ZNF143, TBX1, SRF, GUCY2C, STAT3, MEF2A, POU2F2, PBX3, POLR2A, E2F6, TG, TEAD1, HSF1, ZZZ3, JUND, CEBPB, SPI1, GATA1, FOXA2, RFX5, NFYB, FBN2, SMARCA4, USF2, EBF1, GCA, SFXN1, MEF2C, CAT, IRF3, HNF4G, TBP, GABPA, GATA3, MYC, MXI1, FOSL1, REST, TAF7, TAF1, BCLAF1, ZBTB33, POU5F1, MPG, SMC3, CGA, TAL1, ETS1, GAA, ZEB1, SREBF1, GGT1, BRF2, CCNT2, SMARCC1, TGM2, BRF1, ATM, DOCK11, PCYT1A, SERPINA1, SP1, PRDM1, FOXA1, SMARCC2, ASAH1, RXRA, TAT, SUZ12, ESR1, HNF4A, CTBP2, YY1, GTF2B
